Source: Rummagene, which extracts columns of genes from supplementary tables. Genes are given as human symbols even where the study used another organism, and not in the table's order.

Genes (5): DYNC1H1 PEG3 AHNAK CDK6 ZNF704
Column: JCB_201806183.nxml--mRNA
Caption: of 18 ribonucleotides/second for these mRNAs once translation initiation is blocked are shown in **Table 1**  Ribosome runoff timeAHNAKDYNC1H1PEG3ZNF704CDK6

Paper: PMC6279387
